Paper: PMC4753491
Source: Rummagene, which extracts columns of genes from supplementary tables. Genes are given as human symbols even where the study used another organism, and not in the table's order.

Column: srep21526-s2.xls-Concordant-Gene_symbol
Caption: Supplementary Dataset 1
Genes (272): S100A6, TPM4, LGALS3, MFAP5, MFGE8, FAP, ALDH2, FGFR1, LAMB2, FN1, THBS1, THBD, PCOLCE, DDR2, NOTCH2, COL6A2, CD248, IFITM3, EFEMP1, TYROBP, PROCR, PDGFRB, TFPI, FHL2, RRAS, SYDE1, TGFB1I1, SERPINF1, PLAGL1, SNAI2, CTNNA1, TGFBR3, COL6A3, CKAP4, CEBPD, FBLN1, VCL, ZYX, ELK3, SLC26A2, S100A4, IGFBP7, LTBP3, IL6, NT5E, TGFBR2, TMEM204, CAV1, MYH9, KCTD12, ENTPD1, MGP, CCN2, IFI35, CCL2, DUSP6, PECAM1, GNG11, CRTAP, PDGFRA, BGN, FSTL1, PALM2AKAP2, TLN1, SLIT2, GLIPR1, MFAP2, MDFIC, CALU, MRC2, CAPN2, SPARC, SERPINE1, RBMS2, POSTN, PPM1F, GPX1, CNN1, ACTN1, IER3, CRISPLD2, PLS3, IFITM2, LAMC1, TNFAIP2, DENND5A, AXL, PLTP, MVP, IL6ST, NR2F2, SLC2A3, TNC, CTBP2, EMP1, RHOB, OLFML1, COL6A1, LUM, WDR1, LOX, CALCRL, CLEC11A, ACTA2, P3H1, EMP3, LMNA, CAPG, PMP22, NRP1, GAS1, SERPING1, TIMP1, BHLHE40, MAFF, CD9, CYP1B1, PDLIM2, HSPB1, EFEMP2, NUPR1, TRAM2, RHOC, LAMB1, ANXA6, PRRX1, FCGRT, ADAMTS1, S100A11, ZEB1, COL15A1, PRELP, PDLIM5, MFAP4, CAV2, TAX1BP3, TIMP3, CAVIN3, VAT1, TWIST1, TMEM43, C1R, TSPAN4, ZFP36, ANXA1, HEXB, SEPTIN10, ITGA5, F2R, LEPROT, COL4A2, MYL9, IGFBP6, PLAUR, LTBP2, AEBP1, FBLN5, CD93, CD63, EDNRA, TGFBI, LAMA2, LGALS1, CALHM2, CDH11, PKD2, FERMT2, NPC2, FBN1, DCTD, TPM1, PTGIS, KLF6, ADM, ANXA5, RALB, SRGN, TM4SF1, CCN1, CD44, TSPO, GSN, CD151, RCN1, RBMS1, CNN3, PDGFC, PLSCR1, FXYD5, VIM, ITGAV, THBS2, CTSK, NFKBIA, EMILIN1, TCEAL9, GBP2, COL3A1, MMP2, MXRA8, DKK3, CDKN1C, PLSCR3, CNN2, VCAN, GBP1, TNFAIP6, DCN, FHL1, KLF2, NID1, TIMP2, FOSL2, RHOQ, TPM2, PDGFRL, CCND2, SH3GLB1, LAPTM4A, SPART, JUN, MSN, DAB2, EXT1, TNFRSF1A, LIMS1, COL4A1, ATP10D, PDLIM4, CLEC3B, WWTR1, STAT3, NIBAN1, SERPINH1, CAVIN1, IFITM1, AHNAK, TCF7L2, CALD1, FLNA, DUSP1, PTX3, ISLR, SERPINE2, TMBIM1, FNDC3B, RAB31, CDC42EP3, TUBB6, RGS2, ANXA2, RCN3, CST3, PCOLCE2, COL1A2, GADD45B, FGL2, TAGLN, CD302, CREB3L2, C1S, SERPINB6, PAM, DSE, ADGRA2, RECK, PRSS23, EPB41L2, DDAH2, COL1A1, AKR1B1, LAMA4

Column: srep21526-s2.xls-Discordant-Gene_symbol
Caption: Supplementary Dataset 1
Genes (59): NMU, TUBA4A, CMTM8, EXD2, MMEL1, SEL1L3, MSMO1, FAHD1, SDR16C5, LNX1, UQCRC1, SLC7A5, RTN4RL1, PIGM, HYLS1, ZNF778, GCH1, ZG16B, MARVELD2, SACK1H, NUP210, LRATD2, DEGS2, SHMT2, P2RX5, ARHGAP36, PCBD2, KRT80, MUCL1, HAGH, SLC4A11, JPH4, LINGO1, VIM, GOT2, NAPRT, TRIM37, GRHL1, CENPM, ESRP2, C1QBP, IDH2, STON2, CR2, ZNRF2, CCDC83, KLB, SYBU, CXXC5, KRTCAP3, GPR160, ATP5IF1, ALDH5A1, DDT, SLC44A2, TMEM141, UGT1A6, TMEM184A, EBP
